Paper: PMC5190092
Source: Rummagene, which extracts columns of genes from supplementary tables. Genes are given as human symbols even where the study used another organism, and not in the table's order.

Column: oncotarget-07-44236.nxml--CAL33
Caption: we measured the cytokine levels in the supernatants of CAL33 cells with or without TERF**2**  Effect of TRF2 silencing on expression levels of angiogenic and inflammatory genes in CAL33 cells, CAL27 cells and CAL33 tumor xenograftsGenes36B4m-RPLP0GADPHTERF2CXCL1CXCL7CXCL8CXCL9CXCL10IL6PDGF-BBRANTESVEGF
Genes (9): CCL5, CXCL1, CXCL10, CXCL8, CXCL9, IL6, PPBP, TERF2, VEGFA
